Paper: PMC6904215
Gene lists read by software from the paper's tables and supplementary files (Rummagene). Names were converted to human gene symbols, whatever the organism studied; row order is not kept.

Column: elife-48476-supp10.xlsx-Sheet3-Gene_name
Caption: the single-variant eQTL analysis and 52 identified by both analyses (44.4% all 118 eGenes; **Supplementary file 10**)  Intersecting eGenes from eQTL and HLA-type eQTL analyses.The table shows, for 118 eGenes (56 with eQTLs, 114 with HLA-type eQTLs, 52 over-lapping) the number of single-variant eQTLs (primary and conditional eQTLs), and the number of HLA-type eQTLs (primary and conditional)
Genes (86): TUBB HSPA1B EHMT2 FLOT1 HLA-DRA POLR1H NELFE ABCF1 BRD2 PBX2 PRRC2A HLA-DQA1 PRRT1 HLA-E LST1 EGFL8 SKIC2 TCF19 HLA-C LY6G5C GPANK1 HLA-G HLA-DQB1 CCHCR1 VARS2 C6orf47 C4B PPT2 HLA-F LSM2 SAPCD1 LY6G6D NCR3 CLIC1 HLA-DOA ZBTB12 LY6G6C APOM MSH5 HLA-A TAP2 IER3 PSMB8 MICB TRIM26 FKBPL HLA-DRB1 HLA-DMA HLA-DPB1 RNF5 PPP1R18 ATP6V1G2 DDAH2 GNL1 HLA-DOB NOTCH4 C2 HLA-B MICA PSORS1C1 DDX39B AIF1 AGPAT1 SLC44A4 RPP21 TRIM39 RNF39 POU5F1 LY6G5B VARS1 GTF2H4 HLA-DPA1 BAG6 AGER TNXB HFE TAP1 PRR3 PSORS1C2 PPP1R11 DHX16 HLA-DRB5 HLA-DMB C4A ZFP57 DXO

Column: elife-48476-supp9.xlsx-Table_S9A_-_self-Unnamed_1; elife-48476-supp9.xlsx-Table_S9A_-_self-HLA_allele; elife-48476-supp9.xlsx-Table_S9B_-_non-self-HLA_allele; elife-48476-supp1.xlsx-S1A_iPSCORE-Gene; elife-48476-supp1.xlsx-S1B_HipSci-Gene; and 1 more
Caption: eQTLs hereafter, Benjamini-Hochberg-corrected p-value<0.05 with its expression (median = 4, range 2 to 11; **Supplementary file 9**)  eQTL analysis showing associations between HLA types and gene expression.(A) The table shows associations between the expression of each HLA gene and its HLA types (self-associations, eGene = HLA gene). For each association between eGene (columns A-B) and HLA allele (columns C-G), we show whether the HLA type was flagged because it did not pass the HWE threshold (column E, p>1×10−6, Figure 2—figure supplement 1), the primary HLA-type eQTL (Type = ‘primary’) and HLA-type eQTL conditional on the lead eQTL, the top two independent eQTLs and the top three independent eQTLs. Beta, SE of beta, p-value and Benjamini-Hochberg correction are provided for each HLA-type eQTL (primary and conditional). (B) The table shows all non-self HLA-type eQTLs
Genes (21): HLA-DRA HLA-DPA1 HLA-DQB1 HLA-B HLA-DPB1 HLA-C TAP2 HLA-DMA MICA HLA-F HLA-DRB1 HLA-DOB HLA-DMB HLA-G TAP1 MICB HLA-DOA HLA-E HFE HLA-A HLA-DQA1

Column: elife-48476-supp9.xlsx-Table_S9B_-_non-self-Unnamed_1
Genes (105): C2 HLA-DPB1 HLA-A GTF2H4 MICB NOTCH4 HLA-DRB5 CSNK2B HLA-DOA BAG6 HSPA1L ZBTB12 TUBB MSH5 ABHD16A NELFE AIF1 DDAH2 BRD2 MRPS18B PPP1R11 AGER PSMB8 C4A C6orf136 PSORS1C1 AGPAT1 VWA7 PPT2 PBX2 PSORS1C2 HLA-F ZFP57 MICA HLA-G HLA-DQA1 NRM HLA-DRB1 GPSM3 LY6G5B HLA-E PRR3 GPANK1 HLA-C RNF39 HLA-B WHR1 DHX16 VARS1 PPP1R10 EHMT2 GNL1 C6orf47 LY6G5C HLA-DPA1 RNF5 DDX39B HSPA1A TNXB HFE POU5F1 HLA-DMB IER3 CLIC1 LST1 SAPCD1 VARS2 LSM2 HSPA1B MDC1 TCF19 PSMB9 ATP6V1G2 C4B SKIC2 HLA-DOB PRRT1 EGFL8 SLC44A4 HLA-DRA HLA-DQB1 CCHCR1 TRIM39 NCR3 ATAT1 NEU1 TAP2 PPP1R18 LY6G6D DDR1 TAP1 ATF6B FKBPL TRIM26 POLR1H RPP21 APOM DXO LY6G6C LTB HLA-DMA NFKBIL1 PRRC2A ABCF1 FLOT1

Column: elife-48476-supp8.xlsx-Table_S8-Gene_name
Caption: association (PPA) >0.2 for sharing the same causal variant, including 180 with PPA >0.8, **Supplementary file 8**  Colocalization between eGenes and complex traits and disease.Colocalization between the eQTLs for each eGene and 4,083 UKBB traits with posterior probability of association > 0.5 are shown. For each eGene-trait colocalization, the posterior probabilities of association for all hypotheses (0 = no associations; 1 = signal only from eQTLs; 3 = signal only from GWAS; 3 = different signals from eQTLs and GWAS; and 4 = same signal). Column K lists HLA-genes that have HLA-type eQTLs associated with the eGene in Column B. Column L lists all the HLA-type eQTLs associated with the eGene in Column B
Genes (41): PSORS1C2 TCF19 HLA-DRB5 POLR1H HLA-DQA1 AGPAT1 HLA-DRB1 GTF2H4 MICB SLC44A4 RNF39 CCHCR1 GPANK1 DXO PSORS1C1 HLA-A TAP1 ZFP57 HLA-B HLA-DOB BAG6 TRIM26 TRIM39 HLA-E CLIC1 EHMT2 TAP2 HLA-DQB1 DDX39B RNF5 ATP6V1G2 HLA-DPB1 MICA HLA-G HLA-F HLA-C HLA-DRA VARS2 HFE HLA-DPA1 HLA-DMA

Column: elife-48476-supp6.xlsx-Table_S6A_all_eQTLs-Unnamed_1; elife-48476-supp6.xlsx-Table_S6B_lead_eQTLs-Gene_name
Caption: linear mixed model. We detected associations between 56 eGenes and 72,473 eQTLs (Benjamini-Hochberg-corrected p-value<0.1, **Supplementary file 6**)  eQTLs.The table shows: (A) all the significant eQTLs and (B) the lead eQTL for each gene. eGene information, including gene ID, gene name and TSS position, is shown in columns (A-C). For each variant (position, reference allele, alternative allele, allele frequency and RS ID are shown in columns D-H), eQTL type (primary, conditional 1 or conditional 2), effect size (beta), standard error of beta, p-value and Bonferroni correction are provided (columns I-M). For the 56 eGenes with significant eQTLs at genome-wide level, we observed 76,809 eQTLs (72,473 primary, 2424 conditional 1 and 1912 conditional 2, Bonferroni-adjusted p-value<0.1, column M), corresponding to 27,200 distinct variants
Genes (42): SLC44A4 HLA-G HFE DXO HLA-DPB1 HLA-C TAP2 HLA-DQA1 TRIM39 CLIC1 RNF39 MICA ZFP57 MICB GTF2H4 ATP6V1G2 CCHCR1 TRIM26 HLA-B HLA-A HLA-DOB EHMT2 TCF19 HLA-DMA HLA-E APOM DDX39B HLA-F VARS2 PSORS1C1 RNF5 HLA-DRA HLA-DRB5 AGPAT1 TAP1 POLR1H GPANK1 HLA-DRB1 HLA-DQB1 PSORS1C2 HLA-DPA1 BAG6

Column: elife-48476-supp7.xlsx-Table_S7-Gene_name
Caption: with 61.9% in the other genes, p=4.38×10−64, Mann-Whitney U test, Figure 4—figure supplement 4, **Supplementary file 7**  Enrichment of eGenes for ASE.The table shows, for 39,891 eQTL-eGene pairs corresponding to 21,739 variants, the number of samples with ASE data in the eGene (i.e. the eGene has at least one heterozygous variant with sufficient sequencing coverage; column D), the number of samples heterozygous for the eQTL variant (column E), the mean allelic imbalance fraction (AIF) in the samples where the eQTL variant is heterozygous (column F) or homozygous (column G), the nominal p-value for the difference in AIF between heterozygous and homozygous samples (Mann-Whitney U test, column H) and Benjamini-Hochberg-adjusted p-value (column I). AIF was calculated using MBASED (Mayba et al., 2014) on 215 iPSCORE iPSCs (DeBoever et al., 2017)
Genes (51): FLOT1 AGER BAG6 HLA-DRA TRIM39 CSNK2B PPP1R18 GTF2H4 HFE EGFL8 HLA-A SLC44A4 GPANK1 CCHCR1 POLR1H MICA HLA-C POU5F1 DDR1 HLA-DPA1 TRIM26 HLA-E HLA-G BRD2 EHMT2 HLA-DRB1 HLA-DPB1 AGPAT1 HLA-DQB1 DDX39B TCF19 AIF1 PPP1R11 RNF5 HLA-DMB SAPCD1 ZFP57 ABCF1 TAP1 LSM2 HLA-DOA HLA-DMA VARS2 MICB HLA-B DXO PRR3 CLIC1 HLA-F TAP2 FKBPL
